Paper: PMC11425962
Gene lists read by software from the paper's tables and supplementary files (Rummagene). Names were converted to human gene symbols, whatever the organism studied; row order is not kept.

Column: ADVS-11-2403470-s001.pdf-41-Si1
Genes (13): BBS9, C12orf57, C2, C3, C4A, C5, C6, C7, C9, NUCLEOLIN, PLAC8, SUPT20H, TBL1XR1

Column: ADVS-11-2403470-s001.pdf-43-Si1; ADVS-11-2403470-s001.pdf-45-C15
Genes (14): BBS9, C12orf57, C2, C3, C4A, C5, C6, C7, C9, NUCLEOLIN, PLAC8, POLR3H, SUPT20H, TBL1XR1

Column: ADVS-11-2403470-s001.pdf-45-Si1
Genes (12): BBS9, C12orf57, C2, C3, C4A, C5, C7, C9, PLAC8, POLR3H, SUPT20H, TBL1XR1

Column: ADVS-11-2403470-s001.pdf-46-C16; ADVS-11-2403470-s001.pdf-46-Si1
Genes (8): C12orf57, C2, C3, C4A, C5, C6, C7, C9

Column: ADVS-11-2403470-s001.pdf-46-C15
Genes (8): C12orf57, C3, C4A, C6, C7, C9, PLAC8, SUPT20H

Column: ADVS-11-2403470-s001.pdf-46-C44
Genes (8): CD82, CDK5RAP1, CKLF, CNOT11, MIEN1, POLR3E, POLR3F, POLR3G
